Paper: PMC3305575
Source: Rummagene, which extracts columns of genes from supplementary tables. Genes are given as human symbols even where the study used another organism, and not in the table's order.

Column: 1755-8794-5-7-S1.DOCX-0-ABO
Caption: A patient selection flow-chart is shown in Additional file **1**  Additional file 1Supplementary Material. Supplementary Tables and Figures  Click here for file
Genes (38): ADAMTS13, ADRB1, ADRB2, ADRB3, ANXA5, APCS, APOH, ARHGEF1, AXL, C1QB, C1R, C1S, CADM1, CALM1, CALM2, CALM3, CALR, CASP8AP2, CCDC181, CD34, CERT1, COL1A1, COL1A2, COL2A1, COL3A1, COL4A1, COL4A2, COL4A3, COL4A4, COL4A5, COL4A6, COL6A1, COL6A2, COL6A3, CR2, CRP, CYP4V2, GRK2

Column: 1755-8794-5-7-S1.DOCX-0-EDIL3
Caption: A patient selection flow-chart is shown in Additional file **1**  Additional file 1Supplementary Material. Supplementary Tables and Figures  Click here for file
Genes (35): EPS8L2, F10, F11, F12, F13A1, F13B, F2, F2RL1, F2RL2, F2RL3, F3, F5, F7, F8, F9, FCGR2A, FCGR2B, FGA, FGB, FGG, FTO, GAS6, GNAI3, GNAQ, GNAS, GP1BA, GP1BB, GP5, GP6, GP9, HIF1A, HIF3A, HRH2, HTR1A, RACK1

Column: 1755-8794-5-7-S1.DOCX-0-HTR1B
Caption: A patient selection flow-chart is shown in Additional file **1**  Additional file 1Supplementary Material. Supplementary Tables and Figures  Click here for file
Genes (37): HTR1D, HTR1E, HTR1F, HTR2A, HTR2B, HTR2C, HTR3A, HTR3B, HTR4, HTR6, ICAM1, ICAM2, ICAM3, ICAM4, ICAM5, IL17A, IL1A, IL1B, IL23A, IL6, ITFG2, ITGA2, ITGA2B, ITGB1, ITGB2, ITGB3, KNG1, LDLR, LPA, LRP1, MARCKS, MERTK, MET, MFGE8, MTHFR, MYBPC3, NFKB1

Column: 1755-8794-5-7-S1.DOCX-0-NFKB2
Caption: A patient selection flow-chart is shown in Additional file **1**  Additional file 1Supplementary Material. Supplementary Tables and Figures  Click here for file
Genes (38): NOS3, OS9, P2RY12, PCSK9, PF4, PKN2, PKN3, PLA2G6, PLAT, PLAU, PLCB1, PLCB2, PLCB3, PLCB4, PLCG1, PLCG2, PLG, PPP1CA, PPP1CB, PPP2CA, PPP2CB, PPP3CA, PPP3CB, PRKCA, PRKCD, PRKCQ, PRKD1, PRKD2, PRKD3, PROC, PROS1, PROZ, PSEN1, PTGS1, PTGS2, PTK2B, PTX3, TENM1

Column: 1755-8794-5-7-S1.DOCX-0-RASGRP2
Caption: A patient selection flow-chart is shown in Additional file **1**  Additional file 1Supplementary Material. Supplementary Tables and Figures  Click here for file
Genes (29): RGS7, RND2, SCARB1, SELE, SELP, SERPINB2, SERPINC1, SERPIND1, SERPINE1, SERPINF2, TACR1, TBX2, TBXAS1, TFPI, THBD, TLN1, TLR1, TLR10, TLR2, TLR3, TLR4, TNF, TYK2, TYRO3, VASP, VHL, VHLL, VWF, ZNF544

Column: 1755-8794-5-7-S1.DOCX-7-Gene; 1755-8794-5-7-S1.DOCX-8-Gene
Caption: A patient selection flow-chart is shown in Additional file **1**  Additional file 1Supplementary Material. Supplementary Tables and Figures  Click here for file
Genes (11): ADRB2, COL1A2, CR2, CYP4V2, F12, F13B, F5, FGA, NOS3, PCSK9, SELP

Column: 1755-8794-5-7-S1.DOCX-9-Gene
Caption: A patient selection flow-chart is shown in Additional file **1**  Additional file 1Supplementary Material. Supplementary Tables and Figures  Click here for file
Genes (6): F2, F3, F5, F7, FGA, FGB

Column: 1755-8794-5-7-S1.DOCX-10-Gene
Caption: A patient selection flow-chart is shown in Additional file **1**  Additional file 1Supplementary Material. Supplementary Tables and Figures  Click here for file
Genes (5): F12, F13A1, F13B, F8, F9

Column: 1755-8794-5-7.nxml--Replication_stage_1_and_2_combined
Caption: a case-control association analysis. The top-5 variants were selected for replication (listed in Table **3**)  Common variant association resultsGeneFGAPLCG2ANXA5PLATMYBPC3
Genes (5): ANXA5, FGA, MYBPC3, PLAT, PLCG2
